Paper: PMC11742673
Gene lists read by software from the paper's tables and supplementary files (Rummagene). Names were converted to human gene symbols, whatever the organism studied; row order is not kept.

Column: 41698_2024_794_MOESM1_ESM.pdf-1-RSF1
Genes (43): ARID1B, GHR, EXOC4, STAG1, CDH15, PUM1, ZFAND3, DST, MED13L, ASH1L, GRIK2, TMEM150C, MKLN1, C1QTNF1, RERE, CDC42BPA, SLC44A5, PTPDC1, RABGAP1L, PKN2, GUCY1A2, NCOA2, S1PR3, DDR2, THOC2, CDKAL1, EVI5L, EIF4G3, TRPS1, KMT2C, MBD5, TANC2, MACF1, TBL1XR1, GLI3, PPFIA2, WDR72, FAF1, RALGAPA1, DYRK1A, BTBD9, NAV3, SON

Column: 41698_2024_794_MOESM1_ESM.pdf-2-PTPRD
Genes (44): PTK2, CACNA2D1, DCN, OLFML3, PTBP2, TIMP1, TENM3, CCDC80, FBXL7, SCMH1, PCOLCE, PARD3, MDK, TPM1, RUNX2, CNN3, ARL15, MXRA8, AUTS2, GPX8, CLEC11A, MYL9, RORA, BGN, RCN3, PRDX4, TTC28, SPARC, CDK14, BICC1, COL3A1, COL1A2, COL1A1, TNC, SERPINH1, ZFHX4, LUM, CDH11, CTHRC1, ENAH, COL5A2, FAT3, SGCD, CALD1

Column: 41698_2024_794_MOESM1_ESM.pdf-3-KMT2E
Genes (44): EIF2AK3, MCL1, CDC42SE2, MCTP2, ARID4B, SYTL3, ELL2, SYNE2, CNOT6L, ATP8A1, CHD1, SLC38A1, PARP8, ZC3HAV1, KDM2A, AFF4, SAMD3, STAT4, PSME4, ESYT2, RHOH, CST7, CLEC2D, JARID2, PDE7A, NFAT5, PRKCA, IL32, GLS, PRKCQ, SMCHD1, USP32, BCL11B, CAMK4, RLF, PPP2R5C, CRY1, JUND, ARIH1, NKG7, HNRNPU, TSC22D2, HELZ, RASA2

Column: 41698_2024_794_MOESM1_ESM.pdf-4-PDE3B
Genes (27): ELN, AEBP1, ZNF521, MXRA5, PMEPA1, PDE3A, RUNX1T1, DKK3, LAMB1, C1S, NOTCH3, COL5A3, SKAP1, CILP2, SSPN, FLRT2, KANK2, CD247, FBN1, ITGBL1, COL12A1, PIEZO2, SMOC2, FN1, COL8A1, PLAC9, FNDC1
